Paper: PMC4053092
Gene lists read by software from the paper's tables and supplementary files (Rummagene). Names were converted to human gene symbols, whatever the organism studied; row order is not kept.

Column: bcr3640-S5.xlsx-signture_probes_annotation_weig-Gene_Symbol
Caption: whether a tumor or cell line will be sensitive or resistant to a drug [49,**5**]  Additional file 5: Table S4Rapamycin response signature probes. Table showing 200 Affymetrix probes making up the rapamycin response signature. The probes are annotated with gene name, gene symbol and weight given to each probe relative to the first principal component in the rapamycin-response signature  Click here for file
Genes (163): ACAT2, ANP32E, APEX1, APP, ARHGDIB, AURKA, BIRC5, BNIP3L, BRD3, BUB1, BUB3, C1orf115, CACYBP, CASP4, CAST, CBLB, CCDC28A, CCNA1, CCNA2, CCNB1, CCNB1IP1, CCNB2, CCNO, CD55, CDC20, CDC45, CDC6, CDCA3, CDCA4, CDCA8, CDKN2C, CDKN3, CENPM, CENPN, CHPT1, CIRBP, CKAP5, CKLF, CKS1B, CKS2, CLNS1A, CLTA, CMC2, CSNK1D, CUX1, DBF4, DDIT4, DDX39A, DEPTOR, DHRS2, DHTKD1, DLX2, DTYMK, EBP, EIF4B, EMP1, EOLA2, ERMP1, ESPL1, ETHE1, FANCI, FGF13, FKBP9, FOXM1, FRY, GAREM1, GARRE1, GINS1, GINS2, GLA, GMNN, GNS, GPSM2, GTSE1, H1-0, H2AZ1, IARS1, IDS, IGBP1, IMPDH2, ITGAE, JPT1, KIF18B, KIF20A, KIF22, KIF2C, KIF4A, KIZ, LDHA, LGALS8, LTA4H, LUC7L2, MCM10, MCM7, MEAF6, MELK, MKI67, MPC1, MRPL18, MXRA5, MYBL2, NAP1L1, NET1, NME1, NMU, NSD2, NT5E, NUP205, NUSAP1, OIP5, OSER1, PARP2, PBK, PCLAF, PCNA, PIK3IP1, PIMREG, PNP, POLA2, POLE2, POLR1D, PRC1, PRKCH, PSMA7, PSMD2, PSRC1, PTPRH, PTTG1, RAB11FIP1, RACGAP1, RANBP1, RFX5, RGS10, RPL14, RPS28, RRM2, SAP30, SAT1, SH3GLB1, SLC35D2, SNRNP25, SNRPA1, SNRPG, SPAG5, SRSF2, SRSF7, TIMELESS, TOMM20, TPX2, TRIP13, TTK, TUBA1C, TUBG1, TXNIP, TYMS, UBE2C, UBE2S, UBXN1, YPEL1, ZDHHC11, ZNF552, ZNHIT3, ZWINT
